Gene lists read by software from the paper's tables and supplementary files (Rummagene). Names were converted to human gene symbols, whatever the organism studied; row order is not kept.

Genes (10): BMP4, METTL13, DPPA4, HSF1, SETD2, KDM5B, KLF4, HDAC7, HDAC5, POU5F1
Column: mmc2.xlsx-Supplementary_Table_S4-Unnamed_3
Caption: whereas a diversity of the expression profiles for different types was observed (Figure 1B; **Table S1**)  Document S2. Tables S1–S8

Genes (2019): CCNL1, GOLT1B, HEMK2, KRTAP11-1, DHCR24, TMEM44, PAPSS1, RPS15, RGL3, TMX1, FSHR, PARP4, TRAPPC11, GDF3, PARP12, SNF8, CCNO, B4GALNT2, SIX4, KIF5A, PLK4, AGBL1, TTC27, INTS2, HDAC10, MANBA, MTMR3, ANKRD11, MYDGF, SH3BP4, ATP2A2, TUBGCP2, NME7, SLC17A1, CCNK, VCF1, ZNF189, MEOX2, TNFSF10, RTCB, RNF2, PSMG3, GRPEL1, HERC3, SPTAN1, MGARP, SNRPE, DGKH, CRX, SLC6A16, NXT2, FLYWCH1, TGFB3, PLCD3, SMLR1, IQCK, PPT2, DHX9, CHD9, MBNL1, PRDX2, PPM1E, RIT1, FANCB, COPS7A, HKDC1, ZNF599, SNAPC5, MFSD1, ADAM17, KCTD8, CRB2, COL6A3, SH2B3, POLD4, BMPR1A, SERINC4, ARHGDIB, PDE4A, CAPZA2, CACNA2D4, LY6G6C, B3GALT2, METTL25B, SLC14A2, ZSWIM3, SBSPON, UBE2S, DGKA, TTC4, ZNF148, BCL7A, SLC13A5, SDHB, HOXC11, SMYD3, AFG2B, ALDH7A1, PAQR9, BTG1, TUBA1C, TIMM10B, TAT, KMT2D, GOLT1A, TIA1, BEX5, NRG3, LRRC39, RPRD1B, SP9, MIS12, MIF, FBRSL1, SLC13A4, HNRNPH2, NABP2, GDF9, KPNA4, CRH, SLIRP, PACSIN2, PDCL2, CPOX, NADK2, TNFRSF11B, FBXW8, TRIQK, SLAMF6, TNNT3, USP34, ELOVL4, TMEM59, GNG2, CEP55, PA2G4, NEXMIF, HSD17B7, UBA6, MTHFD2, NINJ2, WDR70, TWSG1, RPL22L1, ZCCHC17, SLC19A2, PDHB, NDUFS1, TSEN15, ADIPOQ, SLC24A3, EIF2S1, RIOK3, TRIM24, BCKDHB, FZD6, CISD1, SOX21, LRRC45, TRIM68, SETDB1, MRPL21, CYSLTR2, AKAP8L, GADD45B, CA7, TRPC7, PITX1, PP2D1, TOR2A, DDX17, RALBP1, ALAS1, BAAT, CCND1, TRPC4, RAB27A, TMEM174, KCNB2, ULK1, SCP2, OLFML1, ATP5F1E, TXN, HSF2, LARP4, SPIDR, PIH1D1, RARG, CDADC1, GOLGA1, GXYLT2, CHD2, BUD23, PLD6, MRPL12, XPNPEP1, PPP1R11, ARHGEF33, FXYD1, P4HA3, TMED8, PLAC9, TSPAN6, SFXN4, MAGEE2, SNW1, ABCA7, SURF2, PEX11B, CCDC112, MAPRE1, ANKAR, SPARCL1, UNCX, AACS, LSM10, SLC52A3, DPP3, SLC17A7, TPRKB, ADAM23, COL1A2, TM2D2, OSGEP, ADPGK, ASGR2, DDX47, MMP13, DTYMK, ANKFY1, CHST13, PTMS, CASP8, ADCY10, ALKBH8, GTF3C4, CCR7, MAEL, PAN2, OSTM1, RFTN1, VPS11, TMEM120B, CCDC175, HIVEP3, BZW2, LRRC15, VGLL3, PSRC1, DNPEP, JCAD, LGALS7, TARBP1, NKX2-2, SPATC1, AFG3L2, RNF19B, GPC4, AK6, IL25, NKX2-1, RNASEK, CDKN1A, SYAP1, MYBPH, TIPIN, LMNB1, ENO4, TAB3, ZNRD2, PTEN, QPCT, MKLN1, OLR1, ZNF12, GABRP, SAR1B, AMMECR1, POLE, CSNK1G2, CA8, NFIC, AK3, LMBR1, NSUN2, ATOH1, ZC3H11A, FMC1, CREB3, LSS, PPP1R21, PRR14L, TBC1D7, FST, EDN1, EOMES, ELP2, GJA4, NMD3, HAAO, RNF152, TGFB1I1, FBXL19, SLC3A2, LOXL2, SLC28A2, SERPINI2, MYZAP, DCAF13, SERPINC1, ETNPPL, MYADM, ARL6IP4, GBX2, MRPL9, CLCN2, AMBN, RPL19, ENC1, ITM2B, HOXD9, CXCR5, ETFB, BLOC1S2, CSKMT, RHPN2, DNAJA3, BST1, PRMT8, PRSS23, COQ7, RAD51C, DNASE2, RAB23, ST6GAL1, TM9SF2, SLC25A27, FAM53B, COL24A1, PAH, COPS9, AP5S1, CYSRT1, PIGP, DSCAML1, STAT1, POP7, ACTA2, SFRP2, HIF1A, APEX2, MTREX, TXNDC17, PMAIP1, PBDC1, NCAPG, CD9, FAM169A, HSF2BP, TMIGD1, RPL14, PIK3R2, CNOT11, TIMP2, NOP58, ITGB1BP2, POP5, SERGEF, MCTP2, EBPL, SUB1, PPP2R5A, ALDH18A1, TMEM255A, LAMA3, RASGEF1A, LIAS, NPC2, ADAMDEC1, ACOX1, LANCL2, DOP1B, SAP18, TRPC3, CTSO, POLI, CHML, CDK5R1, DPY19L1, AEN, FAM204A, MITD1, CD8B, TOMM20, PRKAG1, DCTN5, THEMIS, SVBP, CYTH4, TMEM52, BPNT1, PRKD1, RPS27, TNFRSF12A, TAB2, RPS19, CSE1L, HCK, MDM4, CPNE4, BCL2L10, COMP, ALG2, PCLAF, DSN1, POLRMT, LYPD6B, DIRAS2, PGD, GPI, RPS8, DRAP1, SFSWAP, ZP2, TSPAN14, ACCSL, TMEM178A, PSMA4, NDUFB4, TRMT10C, RPL23A, ODAD3, PLA2G4D, SPIN4, RNF141, ZBTB43, MTOR, HYAL3, FKBP3, IRS4, PDZRN4, ZNF789, JUNB, CKAP2L, SNAP25, APC2, KRAS, LSM5, RPL5, CCDC33, DDX51, EIF3J, BMP7, CTF1, SS18, MISP3, BRD2, ME1, RPS29, LHX4, FAM110A, ARHGEF11, RSRP1, ABCB1, ARL15, COL15A1, FUCA1, MTMR4, CCN2, RPS27L, R3HDM1, CTPS1, ASL, ME2, IGFLR1, SLC46A3, TMEM43, DBI, TMEM40, GABRG1, HMOX1, RAB7B, EIF4G1, USE1, MRPL14, ENTREP1, DNAJB11, CCNJ, MXD1, SSC5D, CFAP251, CHRNA7, MCM2, GNAO1, GGCT, GSDMB, ZNF674, RORB, HJURP, PLEKHB2, NEK2, ACSL3, NEIL3, PAK1IP1, RACK1, TCAIM, BPIFB3, PLIN5, AK4, HDC, TRIM33, LRRC17, KLHL20, BAIAP2, OSBPL9, RPA2, ACTG1, JPH2, MTMR1, MAP1A, NR2C2AP, TAF3, PRKCG, PRDM1, CEP170, SPAG1, ZNF26, PIGL, GDF15, WDR36, ZIM2, BRIP1, SYNE3, GPBAR1, BBS2, SETX, NEFM, RHOF, FAU, RYBP, NT5C3A, AQP11, SERTAD1, LYPD8, INTS9, PERP, SPC25, SLC27A6, MAML2, DENND2A, HEATR6, SORL1, IZUMO1R, RUBCN, JUN, CA9, RANBP6, EDIL3, PDZK1, VPS16, FAM228B, RPL36, SNRPA1, FMO5, WDSUB1, MMP3, SRPX, SPATS2L, KRT3, CCT8, SMPDL3A, ZC3H18, FEZF1, TSTD3P, DUOXA2, CCDC106, HAS3, GNPNAT1, SLC37A1, ENPP1, HBEGF, RPS3A, APH1A, SLC35B4, PDIA4, GTF2H5, FLACC1, GNG10, PNLIP, ERN1, SIRT3, FCRL4, METTL17, NRSN1, ACAA2, ACLY, WEE1, CPD, SAP30L, LCP1, BMI1, SUV39H1, NDUFC1, KLHL41, VDAC2, NUP210L, CTNNB1, ALDH1A2, SOX15, G2E3, HOXA10, LTV1, TGDS, NFXL1, LAP3, PRDM10, MAPK14, ZNF296, IER5, RPL13, DMRTC2, PLEKHG5, MPHOSPH10, GCSH, SERTAD2, CCT5, NCBP2, PXMP2, CBX3, IFI44, NR2F1, PHLDA2, NKD1, HPD, ST3GAL2, CDSN, DUSP26, HOXA9, GART, DPH5, RHOB, RHBDL2, IER2, RTN1, ARGLU1, MSX1, PATL2, MTHFD1L, AKT1, AIF1, PLCXD3, ADGRG2, ABO, ITPA, HSD11B1, NEURL4, ANP32B, IMPA2, BECN2, KRT6A, RPRD1A, ADGRF5, IDS, PUS1, RARRES1, GTPBP8, ST3GAL4, KRT24, GPA33, DNLZ, SIVA1, POPDC3, ALKAL1, TMEM107, SPX, DPH3, UTP23, METTL2A, ORMDL1, ARHGEF39, AHNAK, NPDC1, CHMP4B, LLPH, DNAJC15, CRY1, GSDMD, BUB1B, RPL37, WDR72, CEP120, FAM3C, PLG, SLC10A1, SNRPC, ARFGEF3, JRKL, PPP2R3A, SPRY3, RSPH9, CCDC160, IQGAP2, DDC, ATG4D, EIF2S2, RBMX, TCHH, SLC5A11, CDH1, TRMT10B, RAB39A, STAM, SNX11, CUL2, UTF1, LRRC69, NHSL2, ST8SIA6, DNAJB9, POLR2K, DCTN6, MMS22L, ESR1, BRIX1, NAP1L5, NOP16, MRPL30, CASR, PHLDA3, MIOX, GPR158, CCT4, ZNF596, FOXI3, GNS, NNT, MCEE, DMRTA2, KCNG3, ENTPD7, SUCLA2, FKBP10, PRKACA, TMEM70, PRRC2A, RPL37A, DNAJC10, RAP1GDS1, GOLGA5, COPA, TMCO6, MRPL35, ZFR2, PODXL, ESRP2, TDRD10, OGT, DYRK1B, PTPN3, TYMS, MASP2, UBN2, ICAM3, IFNAR2, DEPDC1B, TDRKH, GRIK1, HOXC6, SNRNP25, FAM120C, RSPO2, CLVS1, SMAP1, TOR3A, CTSV, STARD5, TMEM160, FATE1, TRPC5, SEC22A, ZBTB21, MS4A10, CCS, PLPP1, DCAF4, RPS18, RPL28, MARCKS, RTCA, METAP1D, MATCAP2, HMGN3, VMO1, FAM174A, STAG2, CTBS, IFT52, AHR, LRRC8C, GPR84, GDF11, DNAL1, UBE2T, SRD5A3, ANAPC7, EGFL8, HACD3, RPLP2, TBL3, PIGBOS1, TFAP2D, SCN9A, USF2, APCDD1L, KDM5B, DYNC2LI1, NCBP1, LMOD3, SUDS3, CABP7, RASGEF1C, FAM25A, SNRNP40, FOXD1, PARVG, MOSPD2, SSC4D, ZHX3, DSEL, ADAMTS12, SHCBP1, ZBTB41, CCNC, ZNF511, CARS1, CCNF, HMGB1, PANX3, EPS8, RRS1, THOC6, SHISA5, DEGS2, FAM120B, MAK16, GEN1, SGPL1, CDC25A, SF3A2, TMEM163, HAND1, PIK3R1, RERE, MASTL, ANO4, CALB1, UHRF2, INPP5B, IRAG2, ZGPAT, PTPRJ, WDR86, GSC2, SAMD3, SLC39A14, BUD31, TIGD5, NGFR, TRPV1, BIRC2, ASF1B, KLHL35, RARS2, WIF1, KIF17, KGD4, MTHFD1, LITAF, CPN1, SP2, HPGD, MANEA, GJA9, SKA3, SMG8, MBD6, DDIT3, SLC26A6, GFI1B, RPUSD3, MRPL36, TPGS2, NMUR2, PLAT, TIMM50, SPIN1, PDE6H, CHD1, BORA, PHLDA1, RPL7, ASZ1, SWSAP1, CCDC134, NPR3, TEX15, SNRPD2, SIAH2, VWA3A, TNFSF13B, CKAP5, ENSA, SIT1, MAK, EIF3L, MAPT, SYCE1, GRAMD2B, HDGFL1, ACTL6B, PPP2CB, MFSD8, HSDL2, NRBF2, GABRG2, POU1F1, KLHL28, SFT2D2, ATP6AP2, TRAPPC8, PLEKHS1, LONP2, CASK, ATE1, FCGRT, PPP1R42, BAALC, CCDC70, AMT, MRPS33, FTH1, RHBDF1, ADAMTS1, PDCD10, RAB4A, PEPD, ALPL, GCGR, TBCD, SEC23A, GCLC, NDUFS2, ARMC9, MTRR, DUSP15, NPTX2, ATG4C, F13B, BTN1A1, YIPF6, COCH, PLVAP, ADORA2B, TGFBI, FBXO21, UBE2L3, RBBP7, RAPGEF5, MCRIP1, CA5A, COPB1, LIPM, COL7A1, SKIL, KRT25, BOLA3, TM4SF18, TRIM16, CTSB, DLL1, FDPS, VIPR1, DKK1, MPHOSPH9, CAPZA1, SDS, MAPK15, IRF1, ASTN2, RASD1, EEF1AKMT2, RNF213, DEPDC7, MICAL1, CNP, MCM5, ANXA4, SLC39A13, PAX6, CCNB1, PSTPIP2, PLIN2, EXD1, WEE2, UCK1, TCEA1, RRH, ITGAX, AGO3, MARK2, TGM2, TJP3, CCR4, IRGQ, ATL3, HSD17B4, CCNI, ZNF696, CHRNA3, KRT77, TFAP4, LYRM7, TERF1, MAFG, KDM6A, IQCN, AMPD1, TEAD4, RXYLT1, SCFD2, KLK14, SFXN2, CEPT1, ATG12, CD69, RFESD, CIBAR1, SHQ1, GTPBP10, JARID2, AMIGO1, IST1, LIMS1, LIM2, ZNF8, B4GALT4, DENND2C, ALX1, GUK1, BLVRB, TFPT, THAP3, ZP4, IL18, INSC, RASL11B, MEP1B, CIP2A, FKBP8, LMO1, CEP41, RPL11, HTR1A, PCID2, CCND2, NAPA, CENPQ, NSF, CELF4, STRIP1, G6PC3, PLP2, DENR, IFT38, PPIA, PTPRK, SYT7, APELA, RASSF9, NID1, GLT8D2, RPL24, ADD3, RAD1, TRIP4, SLITRK5, TTC9, PHYH, SLC47A1, DLX6, ATP6V0A4, TSPAN7, BABAM1, BRINP3, SMIM18, RBPJ, DPM1, TNP2, HCFC1R1, MSTO1, PDE3B, NUP37, POGLUT2, SPDYC, ZNF614, ADGRA3, PPME1, RRM1, FREM1, PTGES3L, UBE2M, UBXN8, TMEM229A, CCDC124, RNF157, DLX3, L3MBTL1, UGDH, COMMD8, POLR2I, EDNRA, ADGRG1, ZDHHC2, JPH3, MSH4, RIMKLB, KMT5A, CCL19, ZNF583, RETSAT, CES4A, RPS27A, CAMK2N1, LURAP1L, SLC5A1, ROCK2, ACAA1, WIPF3, MTDH, ASPM, SCAND1, SLC7A3, RPS10, BRD3, PRRC1, KPNA3, RPS7, SNCA, LRRC8B, FITM2, KPNA7, YBX1, RPL23, ATP5MK, GPRC5A, CDNF, TFAP2B, PARP2, MCM7, MMP16, PEX12, UBA52, S100B, GLIS1, IMPG2, SORD, ZFYVE26, TMED7, GLB1, PDHX, GATA2, MAD2L1BP, RPL18A, NDUFB3, PLPP3, TMEM265, CLK1, CATSPERZ, KLF4, BMP6, RPL22, RNF133, NDUFAF8, RPL31, ELOVL7, HPGDS, ST18, MRPL33, SLC9A7, BTBD1, RXFP2, NAB1, ELN, DPEP1, BCL6B, GPHB5, FH, SMIM14, ABHD18, JUND, PSMG4, BIK, CCDC7, GCG, TRPV3, SLC39A2, RINL, NIPAL1, SIGIRR, TSPAN3, VBP1, NUP160, ALKBH4, GKN1, FYN, ANKRD46, TNRC6C, SIKE1, PINX1, TTC7B, PCCB, LGALS1, SUPT20H, TMEM150C, GCNT3, FANCI, TEX2, CHST3, VPS50, TG, GRHL3, MEIOB, RLIM, DAZAP1, NCSTN, BEND2, HPS1, TOR1AIP1, SIDT1, DTNB, SGSH, OFD1, LUC7L3, SNX10, SOX9, PAIP2B, RPLP1, MRPL48, SELENOP, NUDT18, TMEM61, PCDH20, LYRM4, ADGRB1, MBNL2, PIWIL2, CLDN1, MAJIN, DELE1, CHST4, RPL6, WASF2, RPL7L1, EFR3B, MRPS10, TMEM35A, STRIP2, PCDH10, VSIG10L, ABHD13, PUM1, INO80E, UBALD1, GPR18, BASP1, TARM1, GMIP, IRX3, S100A11, DGCR6L, NCOA3, FSTL3, THAP7, SLC71A2, PSMA2, DEGS1, PKM, FOXH1, RPL35A, SRPRA, SCPEP1, SLX9, TNFAIP8, SP8, RFT1, TRMT10A, PUDP, KRR1, LRWD1, SEC22C, STK40, UPF3B, HPCAL1, RP9, UXT, CELF6, SLCO2B1, LRRC58, ZIC4, PURB, JAM3, PABPC1, SLC22A3, TRPM4, FAABTP, TPX2, MRPL57, SQOR, PTMA, TKT, TOMM5, ATF1, RHEB, USP44, SLC28A3, TMTC1, ACADSB, FMR1, CLTC, SIGMAR1, CGRRF1, MIA, TSLIG1, ZNF575, SCN7A, ARID3C, PET100, CCDC158, CLPP, HOXD11, SPTSSA, PRIMPOL, NR4A2, R3HDM4, PCF11, MINPP1, SELENOS, OXT, PURA, PRICKLE1, FOXA1, ACER3, TMED6, SS18L2, MRPS18A, EVC, THRSP, WDR74, MMP9, ZNF395, ID3, ZCCHC10, ZP3, SCAND3, MDM2, PNPLA2, KLHL40, SERF2, TMEM184C, PPT1, ANKRD45, SOD2, RIOX2, GPR82, CCDC166, NUP93, KLF3, NLRP9, ABCB8, ACTL7B, CCR5, EIF2AK3, MYO7A, MKNK1, PDE9A, CABP5, TPH1, CHMP7, POU3F3, COMMD6, CASZ1, BNIP2, LMCD1, TMSB10, DESI2, MRRF, NLRP14, SLC12A2, GTF2E1, IL11, DDB1, HINT1, FOXE1, RWDD1, IFNGR1, WASHC3, SLC30A6, FAM222B, IGSF3, MRPL46, B3GNT8, PPP1R12B, CAMKK1, ANKRD50, TM4SF1, SORCS2, BTBD2, KLF13, CTSK, RPL26, DDR2, STMND1, RPS17, GEM, GPR135, NSD2, PHF20L1, MRPS18C, RGS18, LIN28B, TTC24, RPS5, STRC, TKTL1, TBC1D15, GGA2, ALG1, LYAR, RAB18, MKS1, WDR35, SLC7A4, OAT, NDNF, KDM6B, SCAF1, DYNLT1, TTC38, POLR2E, MANSC1, MUTYH, CAMSAP2, TPT1, NHP2, RECQL, HTR1E, PCBP2, ANXA2, SLC2A1, ZNF181, SLC20A1, LRRTM3, CIART, SLC22A7, TIGD4, PTCD2, SRP19, TAFA2, NCF4, OSGIN1, SPATA25, VWA2, PSMG2, TMOD4, EIF3G, MVP, RPL18, RPL30, DMC1, CDS2, STAR, SULT6B1, RAB14, BDP1, RNF44, ERLIN1, MIX23, HTR5A, LZIC, MSH2, ZNHIT1, CRLF3, ADGRE5, MTFR1, PDE4C, SFT2D3, MRPL43, EIF4E1B, FRRS1, ITGA6, SOCS1, RUNDC1, ZNF281, ADAMTS4, KIZ, RBCK1, RPS24, STOX2, CHRNA5, BLMH, GAREM2, EBNA1BP2, CIAO2A, CRADD, PHGDH, ASIC5, IGFBP6, NFIB, KLF10, HOXD10, ABCB7, WDR12, TRIM31, SUN1, CNNM1, RSL24D1, FUBP1, SHISA2, DEFB112, IL1A, YJEFN3, CCDC28A, SPNS1, HMGCS2, ELAVL3, NRN1L, LYSMD4, KIAA0040, IFT25, SLC15A4, NDUFB6, ING5, CD14, STBD1, HOXA6, RPN2, ITGB1BP1, EPB42, PRDX6, MTPN, CRYBA1, TDRD9, ZNF385B, HMGN5, MOG, TDRD5, SPOCK2, SNTB1, RPS25, SPTLC3, TXNL1, CITED4, ZNF143, RPL29, RPGRIP1L, PROCR, COL5A3, NUDT5, KLC1, ZC3HAV1, PPA1, HOXC10, HIBADH, MAX, NCR3LG1, MYH8, RTN4IP1, RPS6KA3, RPL9, USP9X, NR4A3, SOWAHA, ATP6V1D, ENTPD2, ZSCAN12, PHOX2B, DKK3, GABARAPL1, EXOC1, HARBI1, S100A16, SYT10, SEC23B, IL9R, ANXA1, PPIL3, LIX1L, POU2F1, PDK4, CHRD, CASP6, SMC6, ARHGAP27, NTRK1, ZBTB39, FKBP7, TMBIM6, JUP, NUCKS1, NME5, SMIM11, CBS, PLA2G7, RPL36A, TBC1D12, RPS15A, C1D, WHAMM, EFEMP1, DISP3, ASIP, RPL35, MMADHC, ELL2, PPP1R14B, RPS20, FOXF2, OLFML3, PRDX5, GPR12, SLC25A16, KDM3B, MAN2C1, COIL, SART3, MID2, CCDC59, EIF3H, ACOT9, TIMM21, PDCD2L, LDAF1, SPR, MGME1, RPL12, MMP24, MAGEA10, PDIK1L, RETNLB, KCNB1, HOXD13, KDM1A, TIRAP, PSPH, AKR1B1, DSTYK, MON2, TFCP2L1, GFPT2, QDPR, ZEB2, FRG1, RPL4, BRCA2, ZC3H8, FNDC11, RPS11, PRKG2, FUNDC1, SMIM24, TANK, WDR3, SP3, TRAF3IP2, SBK1, CRB1, SLC7A5, TCP11L2, LSM12, ZC4H2, CHRNA6, GTF2A1L, SLC38A2, ATP5PO, COL28A1, PACSIN3, GPRIN1, NALCN, NKAPL, PWWP3B, ISLR, CASC3, EVX2, SERPINB5, NOTCH2, COPS3, B2M, KCNIP2, PSMA5, NDUFB11, PTGR3, SMAD1, BZW1, PPP1R10, B3GALT1, TRIM38, RNMT, XKRX, AP4B1, ELMOD1, ATP5IF1, HAL, SPDEF, SLC43A1, CNOT2, METTL5, SEMA4B, ASAP3, SYN1, NPHS2, CCR9, PRRT1, ZDHHC13, PHOX2A, CDH18, SPRN, ALDH3B1, CLIC1, TAP2, CDH13, HDAC2, KLHL8, SLC27A1, KRT7, NLRP13, NFATC2IP, ERP44, HEXIM1, ARMC6, KCNJ6, HEATR5B, CLHC1, PLEKHA2, RPL38, SNX5, CORIN, PRRG1, MRAP2, TMEM209, RPS9, ACY1, TCP11, ERO1A, NETO2, PTGES3, SLC4A4, FAM228A, PPP1R7, PRSS36, GIPR, NEUROD1, LSMEM2, HACD2, LYPD4, RAB25, RAB2A, ASB11, FBXO17, PSMD5, HINT3, IKBKG, PSMD9, PROX1, INAFM1, BCL10, MRPS22, HSD17B14, LRRN1, YIPF2, MB, CBLN1, RRAS, CPT1C, GTPBP6, GPC3, COPB2, FHIT, REEP5, PIWIL1, EDA2R, CYFIP1, ZNF512, HIF3A, NLRP2, ART5, SPATA18, ACVR1, USH2A, RPL10, PIK3C3, QKI, CLDN8, GABPB1, ANKEF1, PCGF1, WLS, JAG1, HMGCS1, COXFA4, ACRV1, IP6K2, DNAJC12, MAP9, XPA, COG5, MMUT, CNPY3, CETN3, MYRFL, KRT10, AMDHD1, MMP12, ABCC12, NDUFS8, FHIP1B, ATXN10, MIF4GD, ARRDC3, DDAH1, NPY1R, TET1, DHX36, CDK5R2, GMNN, NF1, SMO, C3AR1, ITGB1, NAXD, RGS4, ZNF711, CDR2, RBM26, CRABP2, WDR5B, DNAJC5, AUH, POLM, GPCPD1, TMEM245, GIMAP8, RC3H1, COL3A1, NUDT22, JAKMIP3, GCA, EWSR1, PRDM5, FGF22, IFT20, GLI1, TCERG1L, PLEKHG4, INTS12, MATK, THEM4, EMG1, RPS23, SELL, TFAM, DHX40, MUC4, SAMTOR, CFAP157, VMP1, PAG1, RBBP5, LKAAEAR1, PLEKHG3, PARM1, ZBTB35, PLEKHO1, CIAO2B, ZNF304, POLA2, NONO, TECTA, COPE, MRPS11, RPL39, SGCB, PSEN1, ISYNA1, PTPRO, HSPB6, ADSS2, ATP7A, ATF4, MKKS, PSMD6, CPT1A, PTP4A1, ICA1L, LIG3, DNMT3L, ATXN1, SGCE, CARNMT1, STT3A, HNRNPAB, PLS1, ACTL8, CAND1, HJV, ATP5PD, HOXC8, WWC2, UPK1A, TCF7L2, SYNJ2BP, ALB, SQSTM1, PRAF2, KIDINS220, ZFHX2, MRPL55, KAT2A, HSPB9, ZNF613, C2CD5, ACVR2B, COTL1, MOGAT1, IL3RA, ADAM33, CRISPLD1, RPL10A, ZCRB1, CBLB, RAVER1, GFM2, GRM7, RBPMS2, PLPPR5, GPRIN3, SLC5A3, NDUFA3, MRPS27, ZGLP1, CIB2, HLTF, NUDT21, RASEF, TSR3, MRPS2, TMEM69, MYO18B, VCL, SFTPB, SET, IL36RN, PRR12, CRELD2, PTER, BTBD9, F13A1, PRPS2, CRNKL1, PPM1M, MAP1LC3B, OTP, NEK4, NINJ1, ART3, ELOVL5, UCHL1, E2F1, APH1B, ITGB2, DIABLO, CD99, GLCCI1, MGA, HOXC4, LAMTOR2, ZNF215, ABCB11, SRPRB, RPS12, ARGFX, RBM19, ZMAT2, MRPL22, METTL4, STXBP4, BTG3, TNF, ZNF593, TBR1, ACO2, GPD2, NEDD9, SLC2A6, RPL32, TBX18, SPRYD7, NOL7, COPS5, YBX3, CENPM, SREBF1, FIZ1, TMEM9B, TMEM39A, FCF1, ZDHHC21, ARPC3, TTC12
Column: mmc2.xlsx-Supplementary_Table_S7-FPKM_of_the_differentially_expressed_genes_in_lnc_3712_knockdown_embryos
Caption: whereas a diversity of the expression profiles for different types was observed (Figure 1B; **Table S1**)  Document S2. Tables S1–S8

Genes (78): RPL37, PAIP2B, RPL24, RPL39, RPL35A, RPL23A, RPL19, RPS19, RPS27A, RPL30, UBA52, RPL32, RPL14, RPL36, RPL5, RPL12, TNF, MTOR, NCBP2, RPL37A, RPS15, ATF4, RPLP1, RPS15A, UPF3B, RPL10A, CASC3, RPLP2, RPL36A, RPS10, RPS20, EIF2AK3, RPS27, RPL10, RPS7, NCBP1, RPL6, RPS29, EIF3H, RPL18A, RPL26, EIF2S2, EIF3L, RPS12, EIF2S1, RPS24, SMG8, EIF4E1B, RPS18, FMR1, RPS17, RPL29, RPS3A, RPS9, RPL35, EIF3G, RPS23, RPL18, DENR, RPL7, MIF4GD, RPL31, RPS11, EIF4G1, RPL38, RPL4, EIF3J, RPS25, PABPC1, COPS5, RPL9, RPS8, RPS5, RPL13, RPL28, RPL11, RPL22, RPL23
Column: mmc2.xlsx-Supplementary_Table_S8-Genes_that_enriched_in_translational_initiation
Caption: whereas a diversity of the expression profiles for different types was observed (Figure 1B; **Table S1**)  Document S2. Tables S1–S8

Paper: PMC7940708
